Paper: PMC2749862 (part 3 of 3)
Gene lists read by software from the paper's tables and supplementary files (Rummagene). Names were converted to human gene symbols, whatever the organism studied; row order is not kept.

Column: 1755-8794-2-58-S1.xls-TM-93-Unique_to_Dex_1
Genes (465): ABHD16B, ABHD2, ABR, ABRACL, ACAD11, ACADSB, ACTN1, ADAM19, ADAMTS2, ADAMTS9, ADCK2, ADGRG5, AGAP4, AGBL2, AGO1, AGTPBP1, AKIP1, ALDH2, ALKBH2, ALS2, ALS2CL, AMDHD2, AMOTL2, ANKRD29, ANKS6, ANTXR2, ANXA2, AOC3, APLF, ARHGAP6, ARK2N, ARL10, ARL13B, ARRDC2, ASAP1, ASB5, ASNSD1, ATP1A4, ATXN1, AUNIP, AVPI1, B3GNT2, B9D1, BACH1, BBC3, BBS12, BICRA, BMPER, BTN3A1, C1QTNF3, C1orf167, C9orf72, CACNA2D3, CACYBP, CAMK1D, CAMK2G, CAPN3, CAPZA2, CASKIN2, CASP2, CASP8, CAV1, CBLB, CBR3, CCDC110, CCDC69, CCDC8, CCN5, CCNA2, CCNB1, CCNE1, CCNG2, CDADC1, CEND1, CEP95, CFAP36, CFAP70, CHD6, CHPT1, CIP2A, CKLF, CLDN11, CLN8, CNKSR3, COL24A1, COL27A1, COQ8A, CPNE8, CPT1B, CRLF1, CSF1, CSNK1A1L, CSPP1, CYB5R2, CYSLTR1, CYTH1, DAPK1, DCAF4, DCBLD2, DCST2, DDI2, DENND1A, DGKI, DNAH11, DNAJB5, DNAJC4, DNM1L, DNM3, DOP1B, DPYSL2, DRAP1, DRC3, DRP2, DYNC1LI1, ECH1, ELF1, EME1, EOGT, EPB41L5, EPC2, EPM2A, EPOR, ERN1, ETNK1, ETNK2, EVA1B, EVL, EXOSC10, FAM13C, FAM234B, FAM89B, FANCB, FANCD2, FARP2, FBN2, FBXW8, FCHSD2, FGF1, FLNB, FLVCR2, FMN1, FNDC1, FOSL2, FRAT2, FSTL1, FXYD5, FZD9, G0S2, GAB1, GAB3, GFRA1, GGT7, GHDC, GLIS3, GOLGA3, GPD1L, GPR19, GRIA3, GRIK2, GTF2H1, GZF1, H3C11, H3C6, H3C7, HIP1R, HLA-DPA1, HOMER2, HRH1, HYAL3, IDH1, IGF2BP2, IL11, IL1R1, IL4R, INO80, INSR, ISCA1, ISG15, ITGA2, ITGB1BP2, ITGB3, ITPK1, IZUMO4, JCAD, JHY, KCNE5, KCNJ2, KCNK6, KCTD15, KIF11, KITLG, KLF7, KLRG1, KREMEN1, KRT18, LACTB, LARGE1, LDAF1, LHFPL2, LHPP, LMNTD2, LMX1B, LOXL4, LPXN, LRIG3, LRRC28, LRRC34, LRRC8E, LRRN2, LSS, LTB, LTB4R, LUC7L3, MAP3K12, MAP7, MBOAT1, MED22, MED29, MEF2C, METTL5, MFNG, MFSD2A, MLYCD, MMRN2, MOCOS, MOSPD1, MPZL1, MRAP2, MRPL30, MST1, MTHFD2, MYADM, MYO9B, N4BP2L2, NABP1, NAGA, NCAPH, NCBP2, NCDN, NCKIPSD, NCOR2, NFATC3, NHEJ1, NIN, NIPSNAP3B, NKX2-3, NNT, NOXA1, NPEPL1, NPHP1, NPL, NPNT, NR3C1, NRN1L, NSDHL, NTN1, NUDT11, NUP35, NUSAP1, NYX, OAF, ORMDL1, OSBPL10, OSBPL3, OSTM1, OXSR1, P2RY11, PAIP1, PALMD, PARD3B, PARM1, PARS2, PCBP4, PCDH10, PCGF5, PCSK9, PDE4DIP, PDGFC, PDSS2, PDZRN3, PEX11B, PHF6, PHGDH, PHPT1, PHTF1, PIAS2, PIGC, PIGG, PIGN, PIK3CD, PIK3R1, PILRB, PKN3, PKP3, PLA2G15, PLA2G4B, PLCL1, PLEKHA8, PLEKHG2, PLLP, PMF1, PML, POLA2, PPARGC1A, PPP1R7, PPP3CC, PPP5C, PRICKLE3, PRICKLE4, PSG4, PTCD2, PTK2, PTPDC1, PTTG1IP, PTTG2, PVR, QPRT, QSOX2, RAB20, RAB36, RBL2, RBM6, RBPMS2, RCAN1, RDH14, RFC2, RGMA, RGS20, RGS9, RIN2, RNF185, RPS6KA5, RSRP1, RTTN, RUFY2, S1PR3, SAMD4B, SAP18, SASH1, SCUBE2, SDC4, SDCCAG8, SEC16B, SEC22C, SEMA3D, SEMA7A, SERPINE2, SESN1, SHROOM3, SLC12A8, SLC16A9, SLC22A15, SLC25A13, SLC29A3, SLC2A14, SLC2A4RG, SLC30A5, SLC35D1, SLC39A14, SLC49A3, SLC5A3, SLFN11, SLMAP, SMAP2, SMPDL3A, SNAI2, SNED1, SNN, SNTB1, SOCS6, SOX13, SPATA18, SPG7, SPRING1, SRA1, SSBP3, SSTR2, ST3GAL6, ST8SIA5, STAG1, STAM2, STBD1, STEAP1, STX16, STXBP1, SUN1, SV2A, SVEP1, SYNE3, SYNJ1, SYTL4, TAB2, TBC1D2B, TBC1D8, TBPL1, TDRD3, TEAD2, TEDC1, TEPSIN, TERF2, TFAP2B, TGS1, THOC2, THSD1, TICRR, TJP1, TLR3, TMEM184C, TMEM26, TMEM8B, TMSB10, TNFSF13B, TNNC2, TOMM40L, TOP1, TP53I11, TPCN2, TPM2, TRAM1, TRIM14, TRIM36, TRIM59, TRIM69, TRIM7, TRIT1, TSC2, TSGA10, TSPOAP1, TULP3, TXNDC11, TYRO3, ULBP2, USP31, VEGFA, VEPH1, VMP1, VPS37A, VXN, WDR5B, WNT7B, WWTR1, YBX3, YPEL3, ZBTB24, ZBTB25, ZDHHC2, ZDHHC6, ZFP2, ZFPM2, ZFYVE28, ZHX2, ZNF239, ZNF25, ZNF277, ZNF33B, ZNF354A, ZNF354B, ZNF395, ZNF432, ZNF471, ZNF493, ZNF571, ZNF630, ZNF668, ZSCAN16

Column: 1755-8794-2-58-S1.xls-TM-93-Unique_to_FA_and_TAA_1
Genes (41): ABCC1, AKR1C1, APOBEC3D, BAG6, CASP8, CHRM2, COLQ, CYP1B1, FGF1, FNDC5, GJC2, HPS3, IRAG1, ISCA1, MELK, MOCS2, NRDE2, NTRK3, NUDCD2, ORAI2, PDIA4, PLCXD1, PNRC1, PRUNE2, PTPRF, RASSF2, REXO2, RGS5, RORA, RRAGB, SDC2, SLC25A6, SLC35H1, SMPD1, SNTB2, TACC1, TGFB1, TTC32, WFDC1, YPEL1, ZMYND10

Column: 1755-8794-2-58-S1.xls-TM-93-Unique_to_TAA_and_Dex_1
Genes (481): ABTB1, ACKR3, ACOT2, ACTA2, ADAM12, ADAMTS4, ADAMTSL1, ADAMTSL4, ADD3, ADGRG1, AGFG2, AGR2, AHCYL1, AHNAK2, AK1, AKAP1, ALCAM, ALDH1L1, ALDH3A1, ALDH4A1, ALDH6A1, AMMECR1, AMOTL1, AMPD3, ANKRD27, ANXA10, ANXA8, AQP3, ARHGAP22, ARHGEF5, ARL4D, ARNT2, ARPC1B, ARSK, ASB9, ASS1, ATAD2, ATP10D, B3GNT5, B4GALT1, BCAT1, BDH1, BDKRB1, BIRC3, BLM, BMAL2, BMF, C11orf52, CA13, CA4, CAMK2G, CAMK2N1, CAMKK1, CAVIN3, CBFB, CCDC24, CCDC85B, CCNJL, CD248, CD302, CD44, CDC7, CDCA3, CDCP1, CDH2, CDH6, CDIN1, CDKN1C, CEBPE, CFAP184, CGNL1, CHRM3, CIT, CLEC2D, CLEC3B, CLTCL1, CLYBL, CMTM3, CMTM6, CNRIP1, CNTN1, COL11A1, COL13A1, COL14A1, COL17A1, COL5A2, COL8A2, COPS6, CORO1A, CORO2B, CREB5, CRISPLD2, CXADR, CXCL14, DAAM2, DAP, DBNL, DCBLD2, DCLK2, DEPP1, DESI2, DIRAS3, DNAI4, DNAJC25, DOCK11, DPM2, DPYSL2, DRAM2, DRAP1, DSTN, DUSP10, DYNC1I1, DYNLRB2, ECHDC3, EGFR, ENPP1, EPHA4, ERICH1, ERO1A, ESM1, ETV1, EXO1, F11R, FAM89A, FANCA, FANCC, FBLN5, FBXO15, FEN1, FGF7, FLNB, FMO3, FNDC4, FOXO3, FOXQ1, FUBP1, FXYD5, FZD2, FZD5, GAP43, GAS7, GBA1, GBP3, GGCX, GLCCI1, GLCE, GLIS3, GMPPB, GMPR, GNAZ, GNG11, GNG2, GPD2, GPR161, GSC, GSDME, GSE1, GSG1, GTSE1, GUCY1B1, GUK1, GUSB, HACD2, HAS2, HBEGF, HECW2, HMGA1, HS1BP3, HS3ST1, HS3ST3A1, HSPA12A, HSPA2, HTR2A, IARS1, IER2, IFI44, IGFBP3, IL15, IMMP2L, INTS4, IREB2, ITGA3, ITGB3, ITGBL1, ITPR1, JADE1, JAG2, JPH2, JUNB, KALRN, KCNC1, KCNK3, KCNN4, KDELR3, KHDRBS3, KIF22, KLF4, KLF6, KLHDC9, KLHL21, KLHL23, KNTC1, KRTAP1-5, LACTB2, LAMB3, LAMC2, LDLR, LETM2, LFNG, LGALS8, LIF, LIFR, LIMS2, LMNA, LOXL2, LPCAT4, LRRC17, LRRK1, LUM, LXN, LY96, MALL, MANEAL, MAP1B, MAP4K3, MAP4K4, MAP6, MAPRE2, MBNL2, MBOAT2, MBOAT7, MC1R, MCCC1, MCL1, MED22, MGLL, MICALL2, MID1IP1, MLLT11, MMP14, MMP23B, MMP28, MOB3C, MOCS1, MOSPD2, MTHFD1L, MYADM, MYO10, MYOM1, NAAA, NAB2, NAP1L1, NECTIN1, NEFM, NES, NEXN, NFE2L3, NFIL3, NFKBIZ, NFYB, NME5, NOTCH4, NPR3, NR4A2, NR4A3, NT5M, OAS3, OBSCN, OCRL, OLFML2A, P3H3, PALM2AKAP2, PARM1, PCDH9, PCGF5, PCP4, PDGFC, PDIA5, PDLIM5, PFN2, PGAP6, PIGZ, PIK3CD, PITPNM2, PKIA, PKIG, PKP2, PLAAT1, PLAT, PLCB1, PLCD4, PLCE1, PLCG1, PLCL2, PLEKHF1, PLEKHG3, PLPBP, PLPP3, PLPP5, PMP22, PMVK, PNMA2, POPDC1, POPDC2, PPFIBP1, PPME1, PPP1R14B, PPP1R14C, PRAF2, PRKCA, PRRG4, PRSS23, PSORS1C1, PTHLH, PTTG1, PXK, PYCR1, QKI, RAB11FIP1, RAB32, RAB3IL1, RAD1, RAD50, RAD54B, RAD54L, RAF1, RALY, RAP2B, RARB, RARRES1, RARRES2, RASL11B, RDX, RELB, RFX2, RGMB, RGS2, RHBDD2, RHBDF1, RHBDL2, RHNO1, RIN1, RNASEH2A, RNF112, RNF128, RNF152, ROR1, RPP25, RPS6KA5, RPS6KA6, RSPO2, RXRA, S100A16, SAMD9L, SAT2, SBNO2, SCFD2, SCG2, SDC1, SEMA3D, SERPINH1, SFR1, SGCG, SH3BGRL3, SH3RF2, SHC1, SHCBP1, SHISA5, SHISAL1, SIGLEC15, SINHCAF, SIRPA, SLC20A1, SLC22A4, SLC25A22, SLC26A4, SLC2A9, SLC37A4, SLC38A12, SLC39A10, SLC7A5, SLMAP, SMC2, SMC6, SMOC2, SMURF2, SNAPC1, SNX21, SNX5, SOCS6, SOX9, SPAST, SPOCD1, SPRING1, SPSB3, SPTBN4, SPTY2D1, SRA1, SREBF1, SSB, SSPN, ST8SIA1, ST8SIA2, STAP2, STAT5A, STC1, STK32B, STK38L, STMN3, STOML1, STX7, SUN2, SVEP1, SWAP70, SYNCRIP, SYNE2, SYNJ1, SYNM, TACC1, TACC3, TAGLN, TAGLN3, TBXA2R, TCEAL9, TENM4, TESC, TFPI, THAP10, THY1, TJP2, TLE5, TLR4, TM4SF1, TM4SF18, TM6SF2, TMEM140, TMEM158, TMEM237, TMEM245, TMEM42, TMEM47, TMOD1, TNPO1, TNS1, TRAF3IP2, TRAF4, TRIOBP, TSPAN4, TUBA4A, TUBB2B, TUBB3, TUBE1, TUT1, TXNDC16, UACA, UBAP2, UCHL3, ULK2, USP18, USP33, VASN, VAV3, VCAM1, VCAN, VEGFC, WARS1, WASF1, WDR19, WNT2B, WSB1, WWOX, WWTR1, YPEL4, ZBED2, ZBTB44, ZCWPW1, ZFP36L1, ZFP69B, ZHX1, ZMYM3, ZRANB1

Column: 1755-8794-2-58-S1.xls-TM-93-Unique_to_FA_and_Dex_1
Genes (601): AADAT, AASS, AATF, ABHD8, ABI2, ABI3BP, ABL1, ACAT2, ACLY, ACSL1, ACSS2, ADAM9, ADAMTSL1, AHCTF1, AKR1B1, AKR1B10, ALDH3A2, ALDH7A1, AMOT, AMOTL1, AMY1C, ANGPTL2, ANKIB1, ANKRD12, ANKRD13A, ANKRD50, ANLN, ANTXR2, ANXA3, ARHGAP42, ARHGEF1, ARIH2, ARL1, ARMH4, ARVCF, ASB8, ATG13, ATM, ATP10D, ATP13A2, ATP2B1, BACE2, BAZ1A, BCAP29, BCAT1, BCL9L, BCLAF3, BECN1, BMAL2, BMP2, BMPR2, BNIP3, BPHL, BRWD3, BTBD2, BTN2A2, BTRC, C1QTNF6, C1orf167, C5orf24, CAPS, CAV2, CBL, CBLB, CBX1, CCDC174, CCDC177, CCDC190, CCDC25, CCDC80, CCDC88A, CCDC91, CCNG2, CCNK, CD200, CDC14B, CDC14C, CDC42EP1, CDCA7L, CDK14, CENPE, CFH, CGGBP1, CHCHD10, CHSY1, CHURC1, CKAP2, CKB, CKS1B, CKS2, CLIC4, CLIP4, CLK4, CLN3, CLSTN2, CMTM7, CNBP, CNOT12, CNTN3, COL14A1, COL7A1, COPZ2, CPEB1, CRACD, CTNNBIP1, CTSK, CX3CL1, CXCL2, CXCL6, CYP51A1, CYYR1, DAAM1, DCAF4, DCLK1, DDAH2, DEGS1, DEPDC1B, DEPDC4, DGKH, DIAPH1, DIAPH3, DIMT1, DISC1, DLL1, DNAJB4, DNAJC16, DNAJC30, DPYSL3, DTWD1, DYRK2, E2F2, ECPAS, EFCAB14, EHD4, EIF2AK2, ELL3, ELP1, EML3, ENC1, ENO3, EPHX1, ERGIC2, ERMARD, ERO1A, ETS2, ETV5, EZR, F12, FAABTP, FAAP100, FABP5, FAM135A, FAM167B, FAM20C, FAM222B, FANCI, FAP, FARP2, FARS2, FBXO30, FBXO4, FDX1, FLI1, FLNA, FLOT1, FNBP4, FOXD2, FOXM1, FPR1, FRYL, FTH1, FUOM, G6PD, GABRE, GAL3ST3, GALM, GALNT14, GALNT3, GBP3, GGT5, GGT7, GHDC, GID4, GLI2, GLIPR2, GLTP, GMCL1, GNAZ, GOLGA1, GOLGA8A, GOLGA8B, GOLIM4, GPBP1L1, GPRASP2, GPRC5A, GPX4, GRB10, GSR, GSTT2, H1-3, H1-4, H2AC1, H2AC11, H2AJ, H3C12, H4C2, HACD3, HADHA, HAUS1, HAUS6, HAUS8, HEG1, HEXIM1, HINT3, HNRNPA3, HNRNPU, HPS1, HRH1, HSD17B4, HSP90AA1, HSPB2, IBTK, ICMT, ID1, IDH3A, IFIH1, IFNGR1, IFRD1, IFT88, IGFBP5, IL17RC, ILRUN, IMMP2L, IMPA1, INF2, INIP, INPP5D, IPO13, ITGA8, ITGB4, ITGB8, ITPKA, ITPRID2, JAGN1, JAM2, JMY, JOSD2, JUN, KAT2A, KCNMA1, KCTD18, KHDRBS1, KIAA0513, KIAA1549, KIF11, KIF3C, KLF13, KLHL21, KMT5B, KRTCAP3, LAT, LBH, LDAF1, LDB2, LDHA, LINGO1, LIPE, LOXL1, LRRC20, LRRC42, LRRC73, LSM14A, LYPD1, LYRM2, LYRM4, MACF1, MAGI3, MAN1C1, MAN2A1, MAP4K5, MAPDA, MARCHF2, MB21D2, MBNL2, MCL1, MECP2, MEF2A, MEGF11, MEIS3, MIB1, MINDY2, MKNK2, MMP16, MND1, MOB3A, MPLKIP, MRAS, MRPL15, MRPL48, MRPS6, MRTFA, MSMO1, MSN, MTF2, MTG2, MTHFR, MTPN, MUTYH, MVK, MXD4, MYCBP2, MYL3, MYLIP, MYO1B, MYO1E, NAA35, NAB1, NAMPT, NBPF1, NDUFAF3, NEDD4L, NEFH, NEIL1, NEK1, NEK3, NFIX, NHERF1, NHERF2, NHS, NHSL3, NIT2, NKX3-1, NMT2, NOP56, NPAT, NQO1, NR2C1, NR3C1, NR3C2, NRCAM, NRG1, NRIP3, NRM, NRP1, NT5C3A, NUP42, ODF2, OSGIN1, OSTC, OSTM1, OXCT1, OXR1, OXTR, P2RY6, PA2G4, PABPC3, PAGR1, PALMD, PAN2, PAQR6, PARD3B, PARP1, PARP14, PARP2, PATZ1, PCNA, PDCD6IP, PDCL3, PDE4DIP, PDE5A, PDS5B, PER3, PFDN1, PGGHG, PGM2, PGM3, PHF6, PHKA1, PHLDB2, PICALM, PIERCE2, PILRB, PKN1, PLAA, PLEKHB2, PLEKHF2, PLEKHH2, PLXNB3, POC1A, POLG, POLR3E, PPA1, PPFIBP1, PPP1CB, PPP1R12B, PPP1R3C, PPP2R5E, PRDM2, PREPL, PRIM1, PRKAR2B, PRKG1, PRPSAP1, PSG11, PSG3, PSG8, PSMB2, PTGFR, PTPN11, PTPN12, PTPN2, PXK, PYGB, PZP, QPCT, RAB11FIP4, RAB22A, RAB30, RAB4B, RAB6C, RAD21, RANBP6, RANBP9, RB1, RBM24, RBMXL1, RFC1, RGS11, RGS12, RHNO1, RHOBTB1, RHOJ, RIBC1, RIPOR2, RMDN2, RNF216, RNF4, RNF8, RPA2, RPGR, RPL21, RPP14, RPS2, RPS3A, RPS6KC1, RRP9, RUNX2, SAT1, SATB1, SCN2A, SCN2B, SCN9A, SDS, SEC14L2, SEC31B, SECISBP2, SECTM1, SELENBP1, SELENOH, SELENOM, SERINC2, SERPINB1, SESN2, SET, SETX, SGCA, SIX1, SLC16A7, SLC25A28, SLC29A1, SLC35D4, SLC38A2, SLC39A7, SLC44A1, SLC4A4, SLC4A7, SLC8A1, SLX1A, SMAD7, SMARCA2, SMS, SMTN, SMURF1, SNED1, SNRPB, SNX9, SOCS5, SOD1, SORBS3, SORL1, SPTBN5, SPTLC2, SRGAP1, SRP9, SRSF6, SSH1, SSU72, ST6GALNAC5, STARD13, STAU2, STIM2, STK17B, STK38L, STMN1, STRBP, STRN4, SUGCT, SUZ12, SV2A, SVEP1, SYDE1, SYNGR1, SYT11, TALDO1, TANC2, TARBP1, TBC1D10A, TBC1D23, TBL1Y, TCF4, TEAD3, TES, TESK1, TFE3, THUMPD2, TJP1, TLE5, TLN1, TLR4, TM7SF2, TM9SF1, TMEM109, TMEM150A, TMEM217, TMEM45A, TMPO, TMT1A, TMTC1, TMTC2, TMX3, TNRC6B, TNS3, TP53BP1, TPRA1, TRAK2, TRIM25, TRPM7, TSC22D4, TSPAN6, TTC3, TUB, TXNRD1, UACA, UBALD1, UBE2G1, UBE2NL, UBE2W, UBL3, UBOX5, UBQLN1, UBR7, UGCG, ULK3, USP33, VARS2, VEGFA, VGLL4, VLDLR, VNN2, VPS26C, WDFY3, WDR97, WHAMM, WNT5B, WWC3, WWTR1, XAF1, YAP1, YPEL5, YTHDF2, ZBED8L, ZBTB38, ZC2HC1A, ZC3H11A, ZDHHC1, ZDHHC14, ZFP91, ZKSCAN1, ZKSCAN4, ZMAT2, ZMYM6, ZNF143, ZNF215, ZNF24, ZNF345, ZNF540, ZNF654, ZNF691, ZNF70, ZNF93, ZWILCH

Column: 1755-8794-2-58-S1.xls-TM-93-Common_to_All_Treatments_1
Genes (768): ABCA1, ABCA6, ABCA7, ABCC3, ABCD3, ABHD2, ABTB1, ABTB2, ACSS1, ACTR5, ACVR1C, ADAM19, ADAM33, ADAMTS12, ADAMTS5, ADAMTSL4, ADARB1, ADCY3, ADD3, ADGRL3, ADH1A, ADH1C, ADHFE1, ADIRF, ADM, ADORA2A, ADRA1B, ADRA2C, ADRB2, AEBP1, AGRN, AHNAK2, AHRR, AK5, AKR1C1, AKR1C3, ALCAM, ALDH1A1, ALDH1A3, ALDH4A1, ALKBH2, AMPD2, ANGPT1, ANGPTL1, ANGPTL4, ANGPTL7, ANK1, ANK3, ANKMY2, ANKRD6, ANKRD9, ANOS1, AOX1, AP1S2, AQP1, AR, ARHGAP20, ARHGEF19, ARHGEF26, ARHGEF9, ARL4A, ARL4C, ARMC8, ARMC9, ARMCX6, ARRDC4, ARSI, ARSL, ASAP1, ASB5, ASPM, ASPN, ATP10A, ATP1B1, ATP8B1, AURKA, B3GALNT1, BAALC, BAG3, BARD1, BCAR3, BCL2L1, BCL3, BEX3, BFSP1, BIRC5, BMAL1, BMAL2, BMP4, BTG1, BTRC, BUB1, BUB1B, BZW2, C14orf132, C1QL1, C1QTNF2, C1RL, C1orf21, CA12, CA14, CA5B, CACNB2, CALCOCO2, CAMK1D, CAP2, CAT, CBS, CCDC107, CCDC80, CCL2, CCNB2, CCND1, CCND2, CCND3, CD302, CD52, CD82, CDADC1, CDC42EP4, CDC45, CDC6, CDCA2, CDCA3, CDCA5, CDCA8, CDCP1, CDKN1A, CDKN2C, CDKN3, CDT1, CEBPB, CEBPD, CELF2, CEMIP, CEMIP2, CENPF, CENPP, CENPU, CEP126, CEP55, CFH, CFHR1, CHAF1B, CHDH, CHEK2, CHI3L2, CHIC2, CHRM3, CHRNA5, CHST15, CIC, CITED4, CLDN11, CLIC6, CLK1, CLK4, CMTM7, CMTM8, CMTR1, CNN3, CNTNAP1, COBLL1, COL14A1, COL8A1, COLGALT2, COMTD1, COPRS, CRABP2, CSGALNACT1, CSGALNACT2, CST6, CTHRC1, CTNNAL1, CTPS1, CTSL, CUTC, CXADR, CXCL12, CXCL2, CYP2J2, CYTIP, DAAM1, DAB2, DBP, DCHS1, DCUN1D1, DCUN1D3, DDB1, DDIT4, DENND2D, DEPDC1, DERA, DES, DHCR24, DHTKD1, DIRAS1, DLC1, DLGAP5, DMD, DNAJA4, DNAJB4, DOK1, DOK6, DPYSL2, DRC8, DTL, DUSP1, DUSP14, DUSP23, DUSP5, E2F1, E2F7, EBPL, ECI1, EEIG2, EGR1, EGR2, EGR3, EHD3, ELAPOR2, EMCN, EMILIN2, ENAH, EPB41L4B, EPHB6, ERG, ERGIC1, ERICH5, ERMN, ERRFI1, ETNPPL, EXTL1, EZH2, FABP3, FAM107A, FAM117A, FAM120C, FAM171A1, FANCG, FBLIM1, FBXO32, FCHSD2, FEN1, FERMT2, FGF13, FHL1, FIRRM, FKBP14, FKBP1B, FKBP5, FLRT2, FMO3, FRMD5, FST, FSTL3, FTH1, FZD5, FZD6, GABRB1, GALNT1, GALNT18, GALNT5, GARRE1, GASK1B, GATA6, GCHFR, GCLC, GCLM, GDF15, GEM, GEMIN8, GFPT2, GINS2, GLB1L, GLIPR1, GLIS1, GLS, GLUL, GOLPH3, GPC4, GPER1, GPM6B, GPRASP1, GPRC5A, GRAMD2B, GRB10, GREM2, GRK5, GRP, GSR, H2AJ, HAPLN1, HDAC7, HEBP1, HES1, HGF, HHAT, HIF1A, HIP1R, HIVEP1, HMMR, HPS3, HRK, HSD17B11, HSPB3, HTATIP2, HYI, ICAM2, ID3, IER3, IER5L, IFI30, IFIT1, IFT140, IGF2, IGFLR1, IL27RA, IL32, IL6, IL6R, IL7, IMPA1, IMPA2, INHBA, INHBB, IP6K3, IRAK1, ITGA10, ITGA5, ITPK1, ITPRID2, ITSN1, IVNS1ABP, IZUMO4, JAG1, JAK2, KCNB1, KCNE1, KCNK3, KCNMB4, KCNN2, KCTD16, KIAA1217, KIAA1755, KIF15, KIF20A, KIF23, KIF2C, KIF4A, KIF5C, KIFBP, KIFC1, KITLG, KLF15, KLF5, KLF9, KLHDC8B, KLHL23, KLHL24, KRT18, KRT19, KRT33A, KRT33B, KRTAP1-3, L3HYPDH, LAMA3, LARP4, LAYN, LBH, LDHA, LDLR, LEFTY2, LHFPL2, LIFR, LIG1, LIMK2, LMCD1, LMNA, LMNB1, LMO4, LNX2, LOXL3, LOXL4, LRIG1, LRRC32, LRRC75A, LRRC8E, LRRN1, LRRN3, LSAMP, LTBP1, LTBP2, LTV1, LURAP1L, LYRM4, LZTS1, MAOA, MAP3K5, MAP3K8, MAP4K3, MAPK10, MAPK14, MAST2, MBOAT2, MCC, MCHR1, MCM5, MED30, MEF2A, MET, METTL13, MICAL2, MKNK2, MMP15, MORF4L2, MPLKIP, MPP1, MPP3, MREG, MRPS6, MSH2, MSRB1, MSX1, MT1F, MTERF2, MTHFD1L, MTMR11, MXI1, MXRA5, MYC, MYO10, MYOC, MYOZ2, MYRIP, NAB1, NAGK, NAMPT, NANOS1, NCALD, NCKAP5, NDC80, NEDD4L, NEDD9, NEK10, NEK11, NET1, NETO2, NEURL1, NFE2L2, NFKBIA, NFYB, NGEF, NGF, NIBAN1, NID1, NINJ1, NLRP1, NMT2, NMU, NOC3L, NPAS2, NPR3, NPTXR, NREP, NRGN, NSMF, NT5DC3, NUDT4, NUF2, NUP98, NUPR1, OAF, OCA2, OMD, OPN3, ORAI2, ORC6, OSER1, PALM2AKAP2, PAX4, PBK, PCDH10, PCDH19, PCDHGB1, PCLAF, PCYT2, PDE4DIP, PDGFD, PDK4, PDLIM1, PELI2, PER1, PER2, PER3, PF4, PGD, PGM1, PGM2L1, PHACTR2, PHLDA1, PHLDB2, PHYH, PIEZO2, PIGG, PIGH, PIK3R1, PIMREG, PIR, PITPNC1, PKD2, PKMYT1, PLAGL1, PLCB4, PLCL2, PLEKHA4, PLEKHF1, PLEKHG5, PLIN2, PLIN3, PLK1, PLK2, PLPBP, PLPP2, PLS3, PLXNA2, PNPLA2, POLR1D, PPARG, PPL, PPM1H, PPME1, PPP2R2B, PPP3CA, PRC1, PRDX3, PRKAG2, PRKD1, PROS1, PRSS23, PRSS35, PRUNE2, PSD4, PSME2, PTGER4, PTGIS, PTGR1, PTK2B, PTPRM, PXDC1, PXDN, PXYLP1, PYGL, QPRT, RAB11FIP4, RAB15, RAB3A, RAB3B, RAB7B, RABGAP1L, RAI2, RANBP9, RASA4, RASD1, RASGRP2, RASL10B, RASSF4, RBM24, RCAN2, RCBTB2, RDH10, RDH5, RECQL4, RFLNB, RGCC, RGS16, RGS3, RGS9BP, RHBDL2, RHOB, RHOJ, RMI2, RNASE4, RNF144A, ROBO1, RPS6KA2, RRM2, RSPO1, RTN2, RUNDC3B, RUNX1, RUSC2, S100A2, S100A4, SAA1, SAA2, SACK1D, SAMD3, SAP30BP, SAT1, SDC1, SDCBP2, SECTM1, SEPTIN4, SERINC5, SERPINA3, SERPINB9, SERTAD4, SETBP1, SFRP4, SIMC1, SIRPA, SIX4, SKA3, SLC12A2, SLC19A2, SLC1A5, SLC20A2, SLC22A23, SLC26A6, SLC2A12, SLC39A14, SLC44A1, SLC4A11, SLC4A7, SLC7A11, SLC7A14, SLPI, SMARCD2, SMIM43, SMURF2, SNAI1, SNX21, SNX25, SOCS1, SOCS2, SOCS5, SORBS1, SORBS2, SORT1, SOX4, SPAG5, SPARCL1, SPART, SPC24, SPC25, SPCS3, SPINT2, SPRYD7, SQOR, SRGAP3, SRPX2, SSB, SSTR1, SSTR2, STARD4, STMN2, STMN3, STRADB, STX6, SULF1, SUSD2, SVIL, SYNE2, SYT11, SYT12, TAFA5, TALDO1, TAX1BP1, TBC1D23, TBC1D8B, TBC1D9, TBXAS1, TCEA3, TCEAL1, TCEAL3, TCEAL4, TCEAL5, TCEAL6, TCF12, TCF19, TENT5B, TENT5C, TESK1, TEX2, TFEB, TFRC, TG, TGFBI, TGM1, THBS2, THOC2, THSD4, TIMP4, TK1, TKT, TLE2, TLE4, TLE6, TLL2, TMCC2, TMEM106C, TMEM130, TMEM140, TMEM160, TMEM200A, TMEM245, TMEM268, TMEM35A, TMOD2, TMTC1, TMTC4, TNFAIP2, TNFRSF11B, TNFRSF21, TNIK, TNS2, TNXB, TOM1L2, TOP2A, TOX2, TP53I11, TPD52L1, TPX2, TRAIP, TRAK2, TRERF1, TRIB2, TRIM13, TRIM16, TRIM7, TRIM8, TRPC3, TSC22D1, TSC22D3, TSLP, TSPAN13, TTC3, TWIST2, TYMS, UBALD2, UBE2C, UBR3, UGP2, UHRF1, UROD, UST, VAMP4, VSNL1, WBP1L, WDFY2, WDHD1, WNT5A, YEATS2, ZBTB16, ZBTB47, ZDHHC23, ZDHHC3, ZFP14, ZFP36, ZFPM2, ZHX3, ZNF135, ZNF385D, ZNF395, ZNF587, ZSCAN16, ZWINT
